Source: Rummagene, which extracts columns of genes from supplementary tables. Genes are given as human symbols even where the study used another organism, and not in the table's order.

Genes (1113): PDK4, NDE1, PRP4K, WDR35, RSPH1, MCRIP2, FAM168A, ASXL2, IL15RA, ZNF839, ZNRF3, FABP7, CUL7, LGR4, MTM1, DHRS1, DRP2, CA8, SACK1B, ACVR1C, MTX3, PREX1, SCP2, SLC22A12, PLOD2, RHCG, NCAM1, AGPAT5, GPT, BMAL2, AMPD2, ZNF799, ELOVL2, EIF4G3, ADAMTS5, ZBTB25, ZBTB37, AXIN2, SLC39A12, EGFR, FAM216B, EVC2, KANK2, CBX5, IGFBP2, ARHGEF18, PTPMT1, ACSS1, SLC6A1, RBM26, CLYBL, RFX4, PPP1R3D, H3C4, ATP13A4, GPM6A, RAB30, GLUD1, ADGRG1, LGALS12, PDSS1, BDNF, GPR179, TOM1L1, LRRC38, OLFML1, TMEM82, TJP2, PRRC2C, CCNA1, PTCH2, ADCYAP1R1, LAMA2, GRK3, MAOB, NCKAP5, MASP2, TNFRSF19, EXD1, SLC7A11, ID4, LRRC52, FAM117A, NHSL1, ACADSB, TRIL, MYH14, VEGFA, CMBL, CYP4F8, ZHX3, LRRC8A, NXPE4, NMB, H3C11, LIMD1, CBS, GABRB1, SKIC3, RNF215, WASF3, SMO, CKAP5, HACD3, RGMA, SYCP2, LCAT, CHSY1, GCSH, PKD2, SLC44A3, EZR, BCL2, PPP1R3G, SCG3, TEX9, TESMIN, BTBD17, FNDC5, GLI2, IFT140, ZBTB20, PARVA, GABBR2, LIFR, ST6GALNAC5, DNALI1, PLCH1, AKT2, ZNF267, DDHD1, PTDSS2, LRRC23, OSR2, THBS1, ZFC3H1, DNAJC25, TM7SF2, ALS2CL, FMN2, CTNNBIP1, ABCD2, KYAT3, TMEM176B, ZNF665, CDK11A, CNN3, FOSB, TTC14, PALS1, TMEM200C, ARID4A, FGD6, RGS7, OPLAH, AASS, KIF1C, SON, ADD3, TTLL8, HSD11B1, IGDCC4, ADK, FGD4, NPFF, PIKFYVE, PHF21B, PCSK9, ACSF2, DEUP1, LATS1, CDC42EP4, RGS22, SLC13A1, TLCD1, SLC26A5, PPARA, SLC25A42, WDR5B, MARCHF2, ANKRD9, MMP14, AFF1, CFAP43, UGT1A6, DYNC2H1, IYD, STT3B, FAM184A, AK4, LDOC1, KBTBD11, MSX2, DECR1, MAP4, SAR1B, CFAP100, AGFG2, CFAP44, MYH6, MAMDC2, ATP2B4, LHCGR, PTGDR2, WIPI1, GCDH, TNC, SYBU, PPIL6, GPR3, ERBIN, SOX9, TMEM259, PMM1, VCAM1, CMTR2, RSAD1, FAM20A, MMD2, CFAP52, ARHGAP42, SH3BGRL2, INCA1, ROMO1, MYLK2, PAQR4, CCDC80, TSPAN7, GSTM5, AOX1, DMD, DOCK1, CROT, BCAR3, PYGB, NFXL1, ATR, NEXN, PRPF39, GABPB2, LRTM2, YAP1, PPP2R5A, VPS13D, GRAMD4, LPIN3, L3MBTL3, S1PR1, THEM4, ALDH5A1, ACAA2, SIX5, FXYD1, SREK1, HECTD2, FUT9, LRIG1, KCNE5, ALPL, NSDHL, XKRX, JAK1, NDRG2, TEKT1, MFAP3L, UQCRHL, ITGA7, LPP, NR1D1, FADS2, TRIM9, STON2, LIPT1, NPHP3, MCC, MAVS, ACSBG1, RASL11B, HADHA, DDO, ZNF2, DLK1, VGLL2, FGF2, TECTB, HGF, GPRC5D, CNTD1, ECHDC3, SLC1A2, SPARCL1, EHBP1, VCL, PDLIM5, MYO6, FZD2, SPAG9, PAX4, CNTFR, CD247, ENTPD2, VEGFD, NPAS3, TEAD1, ATP1A2, MICAL1, PARP3, FAT1, ECHDC2, MARS2, ARHGEF12, AGBL2, ITGA6, GRM3, LGALS4, GADD45G, SYNM, SLC12A4, NTMT2, AMOT, LARGE2, BMPR1A, CHST2, TBCE, ODF2L, SEMA6D, FAM181A, PHGDH, ZNF780A, TRH, NR4A3, PALLD, FGFR1, TTC12, ASPG, TTPA, FOS, LHFPL6, ADHFE1, EVI5, WSB1, SP5, CYBRD1, ZSCAN12, RETSAT, CIMAP1A, NME7, ZFYVE16, CATSPER2, ETFDH, TMPRSS7, CCP110, PPWD1, BLTP2, GSTZ1, PARP12, FREM2, SMPD2, KLHL25, PTX3, NR3C2, SUCLG2, SLC26A6, SPATA22, PRSS35, ASTE1, SPATA17, CASKIN1, HMGN1, MPC1, L3HYPDH, SORBS1, ANKRD40, AQP9, MORC3, FBP2, MTHFD1, IDI1, ARL9, DHTKD1, ELMO2, ROR2, POU2F1, FBXO2, ARHGEF26, HACL1, SARDH, NUP93, ALDH1A1, MTMR11, GNAO1, CSDC2, GSG1L, EFNA4, SLC20A1, NIPAL1, TRAK1, WDR19, PSD2, DNAI3, SLC2A4, TET2, KLF15, CCND2, ACOT11, RAB34, HACD2, MFGE8, KIF1B, MED7, NOTCH2, ID3, TTC21A, TMEM86B, CLU, TOB1, ZRANB3, GPR156, IL17RD, SLC15A2, GULP1, VPS13C, CAPZB, RORB, DAGLA, DLG5, SORL1, OVOL1, CORO2B, NR4A1, TAGLN, CAPN11, DBX2, ECI2, LCA5, NACC2, CRTC3, LOXL1, ENKUR, WNT7A, SPAG8, ALMS1, SOX2, CCDC18, MAST4, IQUB, IGSF1, ZSCAN20, SUOX, RCN2, RDH5, AHCYL1, APOE, GABRA4, HS3ST3A1, KDM5D, GPC6, LENEP, BDKRB2, PC, ZFP36L2, CAPS2, EGF, BDH2, VIT, SNTB1, FKBP9, RASL11A, TOM1L2, ACAD11, FMO1, SOX21, CCDC121, ALDH4A1, MAPK4, MYH11, FOXR2, BAALC, KLF4, FGFR2, SLC2A10, POLR3G, RFTN2, SPAG1, MYOM3, PBXIP1, ITSN1, PM20D1, HADH, TIMP3, SRSF11, LINGO1, PRKD1, PRRX2, GLIS3, RANBP3L, ITPKB, IGFBP5, ATAD2B, DCLK2, APPL2, ARNT2, OXA1L, CECR2, DPF3, AQP4, NPHS1, TSKU, TTC21B, TMEM229A, HOGA1, PNISR, FGFR3, MTERF1, BCKDHA, DAAM2, ALDH6A1, BOC, KIDINS220, PLAGL1, CAMK2G, ZHX2, MAGT1, LTBP1, MMUT, NADK, PLXNB1, PER3, GABRG1, TTLL4, ADAMTS3, RNF24, RHOQ, RAVER2, PACSIN3, CD44, TGFB2, PTPRZ1, PTAR1, UBE2F, IMPG2, ZFAND4, MDN1, THOC2, SYNPO2, ADCY2, GPR63, GPD2, PHYHIPL, TMEM161B, CA2, CTBP2, CPT1A, CRB2, SLC14A2, CCN1, UPF3B, EHHADH, UCP3, BTAF1, ABCB9, PLA2G5, PDZRN3, ETFA, BCL2L12, IL6ST, LIPG, TMED1, PHKB, IKBIP, VAV3, SPTAN1, HS3ST3B1, TXNRD3, ACKR4, ATXN7, SLC1A4, VEZT, EEPD1, TENM3, PABPC4L, CWC22, GRHL1, C3orf52, OTX1, CCDC60, FAM135A, DCLK1, AMER2, HERC6, BAG3, PAPSS2, PAQR8, PXMP4, SLC13A3, NRARP, SEPTIN9, PKP2, CHD6, PDE1B, NVL, IRS2, AGT, SH3PXD2B, MCEE, RB1, RASGRP1, EDNRB, SQLE, ALPK1, ATF7, BMPR1B, PPP1R1A, COPRS, GPR19, NOTCH3, PCDHGC5, AMIGO3, SFRP5, OXNAD1, PLEC, LONRF3, CPE, KIF24, DTNA, BMAL1, ZNF112, IMMT, KALRN, L2HGDH, RMND1, AGL, MAP7D3, NAA16, KCNJ10, FOXRED1, PXMP2, ARAP2, CFAP418, CHD2, CFAP65, FAM181B, PKDREJ, CARMIL1, SPATA18, PDGFRB, PRODH, ZNF142, BOLA3, P4HA2, BBOX1, DMP1, DDB2, IQCK, DYNC2I1, AHCYL2, CLK2, CDK5RAP2, SLC1A3, LENG9, CSGALNACT1, MYRIP, POU3F2, LIMCH1, ZNF449, PARD3B, SASH1, DBI, GAS1, SLC30A10, ACTR3B, FZD10, VWA8, PTN, DZIP1L, PHKA1, NWD1, GYS1, DHCR7, FABP5, EDIL3, ADORA2B, TEKT5, TST, DHX32, CCDC157, MBOAT2, FJX1, OPTC, PPP1R12A, HES5, TSC22D4, C4A, CCNO, MGA, RUFY4, IVD, CTH, MLC1, SLC25A34, ITM2C, SYT11, COX10, INSIG1, HEPACAM, CEP350, ETAA1, SMDT1, MED12L, PYROXD1, PLD2, TTC9, ATL2, KIRREL2, FGFBP3, RTN3, FAM120C, SMG1, NRCAM, PAQR7, HEY2, SEC14L2, KMT2C, TPBG, AIFM3, DLGAP1, PDE3A, PGGHG, GAREM1, ARHGAP32, SLITRK2, DIO2, LRRK2, CA5B, PPP1R3C, NAT8, THOC1, SCARA3, CAPNS1, TNNT3, EPB41L5, DHRS4, NPS, PLXNC1, NAPRT, SEPTIN11, CASP8AP2, PEX2, TCTN3, STK17B, GLI1, PTP4A1, ANKRD16, DENND4C, CLDN10, PLCB3, PDPN, GREB1, GCNT4, CLCC1, PFKM, CAT, PRDM16, PRKDC, GUCY1A1, GPM6B, FGF1, TULP3, SLC25A21, SMC5, PDE9A, KIF18A, DDIT4L, SYNE1, AP4E1, SLC25A18, NUDT2, GALNT4, FICD, PLA2G3, DPY19L3, ARHGAP21, ACYP2, ZDHHC21, NR4A2, HTRA1, NUDT19, SFXN2, RAPGEF3, LIX1, OR2H2, ITIH3, IGF2BP3, ERBB2, PDYN, MID1IP1, ZNF546, CCDC138, CFAP184, HAPLN1, ABHD3, SLC14A1, BCAN, C2CD4B, PCDH10, TYW2, LGALSL, RHBDF1, PLS1, CCDC3, CHD9, SPRY2, ABAT, IFT122, DCTN1, BMS1, MIER3, FLOT2, NR2F1, KCNN3, SLC6A11, TMC7, PLPP3, GPX8, ELMO3, ACOX1, NRXN1, VHL, GRIN2C, DRC10, TACO1, TRPM3, KCTD14, A2M, HMGCR, SORCS2, PHKG1, JADE1, ABCC12, FAM76B, AXL, GAREM2, SERHL2, KCNC4, MPDZ, AK7, TNNI3, CDC42EP1, RSPH9, SLC41A1, NR2E1, ADAMTS19, OAT, PAQR6, PPP2R2B, SFXN5, ARHGAP5, PIPOX, CHST1, PTPRF, CCDC90B, FDFT1, ACOT2, SMYD1, LRCH3, ANXA9, SRSF10, ABHD4, SEMA3B, EMP2, CA3, PSPH, SREBF1, ALPK3, JUN, POMT1, CENATAC, CTDSPL, SFRP1, MMAB, SLC38A3, FARS2, STK36, TPMT, PLSCR1, NEK8, SLC4A4, LXN, FLNC, LGR6, HSPA2, MICALL2, PEAK1, NPAS2, AGPAT3, BTD, ALDOC, ATP1B2, SMC4, PPFIA1, RBPMS2, HHIPL1, PRXL2A, THBS4, MAMDC4, TLCD5, LGI4, PTPN13, PDGFC, ARRDC3, RIDA, DDR2, FHL1, RBM20, BCL2L15, NHERF1, HYAL1, MED12, GABBR1, PROCA1, SIGMAR1, TNFAIP8, P4HA3, GLI3, SLC7A2, IMPA2, FMO4, CBR3, GLDC, TTYH3, VEPH1, EEA1, SLC20A2, NLRX1, MYO10, FRMPD1, EPHB3, MYH15, CFAP263, AMT, LRP4, GPATCH2, PTCH1, INTU, TMEM218, NGEF, CRYM, CWF19L2, COX6B1, DGKB, MKS1, RASA2, SNCAIP, CDH2, PRDX6, SNED1, STK38L, PAX6, SENP1, F3, ACADVL, P3H1, TRAF3, DYNLRB2, CEP43, GFAP, COL4A5, ECH1, GJB6, FRAS1, CPT2, EVC, NDP, DNAI1, GJA1, TANK, HIGD1A, CLEC16A, SOAT1, TSGA10, DAG1, BHLHE40, KRTAP7-1, P2RX6, CCDC88C, ZNF507, MDM4, CAPSL, GASK1A, ZNF879, FAM13C, NTSR2, SLC39A14, PLCD4, ECHDC1, SFXN1, IL33, GOLGB1, IL18, CNN1, SLC22A4, ARHGEF33, FGA, TRPS1, TIMM21, RARRES1, FAM171B, CHRDL1, SCTR, HIF3A, MRAS, POU3F4, LENG8, TRPM7, LCLAT1, GDPD2, PON2, SALL3, CREB3L4, GPAM, TFAP2C, MTERF4, EGFL6, B4GAT1, CD38, RBM46, SLC13A5, TRIP11, CYP7B1, ITPRID2, NOTCH1, NAT2, DNAI4, PDP2, EPHX2, CELSR1, ABCD3, SMIM8, GSTK1, MYORG, ZMYND10, UPP1, ALDH7A1, ADRA2A, SPATA3, ALDH1L1, NUDT12, VNN1, CIDEB, SP6, GLB1L, WWC1, TEKT4, SLC10A1, CYP1B1, PRPF38B, ABR, TRIB2, CSPP1, JAM2, PTPRA, LYRM4, ADGRB3, GPC4, ACADM, SPIRE1, MYO19, HDHD5, CLDN20, RGS20, CBLB, CAP2, GRM5, PAMR1, PIGM, MSMO1, TAF1, ELOVL5, NQO1, MAP2, RIIAD1, INO80D, SLC7A10, ACADL, NUDT7, ITGA2, ACSL6, MEGF10, ADAMTS6, GPR37L1, CPM, CTNND2, ZNF280C, SYPL2, TTYH1, ZBTB41, PLA2G7, GSTM3, ACSS2, DDT, C5orf15, MGST1, SLC27A1, PDZD11, CYP4F12, AGRN, OLFML2A, MSI2, KCTD5, SLC6A9, NTRK3, NADK2, NCAN
Column: media-1.xlsx-14_CellType_lists-Supplemental_Table_14_Cell_type_marker_lists
Caption: a final data matrix of 3,368 proteins measured across 70 total samples (Fig. 1; **Supplemental Tables 1**)

Genes (1359): P2RY12, CXCL16, IRF4, FNDC7, GSG1, FCGR1A, INPP5D, SH2B2, HEXA, PDXK, SPHK2, TREM2, KCNA7, FKBP5, TNFRSF13B, LGALS3, DCXR, CTBS, CXCR3, PLCL2, DUSP1, PLXDC2, LTB4R, RBM34, PNPLA7, CCL4, PTPN6, HPGD, AMDHD2, M1AP, CTNS, CTSS, TFEC, DHX58, ZSWIM4, XDH, SAMHD1, ATP5F1C, ANXA4, GAL3ST4, STAT6, GAB2, LYN, FOLR2, CASP1, CD86, RASSF5, ASB2, CABLES1, RASAL3, PYGL, RINL, HEBP1, NFATC2, UNC13D, SERPINF1, CDK6, PPT2, FES, NEURL3, SNX8, S100A8, TRAPPC14, CD80, CORO2A, CD48, GADD45B, SLAMF9, RPS6KA4, BMF, QPRT, TRIM21, NOD2, CLN3, GPATCH3, IER3, MATK, TPD52, LAT, RNPEP, LIPH, HSPB3, CEACAM1, NEK6, RELA, TFE3, CLEC4A, FIGNL2, MGAT1, RGS10, SPATA13, ARHGAP25, PUS10, ARAP1, PRPS1L1, ELF4, NUMB, MAN2B2, MYO7A, N4BP2L1, ELMO1, GLA, B2M, HPSE, CTSV, NUAK1, KCNN4, TMEM52, TNFAIP3, CASS4, RIN3, NTPCR, TSLP, DENND1C, MSH5, AP1B1, SKAP2, APOBR, LIF, SLC36A1, ALOX15, MYO1F, TK2, RAPSN, PLBD1, CYBC1, TNIP2, SLC2A9, TSPAN14, NPC2, CD63, P2RY13, CD99L2, ANGPTL7, SYK, SUN2, NAT1, RCAN1, FCMR, IL2RB, ARRB2, NHLRC3, NCF2, HMOX1, CYTIP, FBRS, ABHD14B, PIK3C2A, SHB, IP6K3, RUNX1, RP2, ZNF296, CTSE, DNASE2, PARP14, BTG1, TAGAP, ITGB3, PTPN1, IL21R, ASPH, FAM110A, SH3KBP1, FCGR2B, CLEC4D, ALOX5AP, CCDC22, GNA15, SIGLEC1, JUNB, ARAP3, PTPRJ, TNF, E2F2, SLC15A3, TNFSF18, LBX1, ERAP1, MYC, H6PD, CST7, IDUA, TIPE2, IRAG2, SLC44A2, HPN, TLR1, XCR1, WWP2, LRWD1, DOCK8, STARD3, PSMB10, PACC1, IER5, ALOX5, BCL2L1, GP9, TWF2, ZC3H12A, USP25, SP140, MAPK14, ZC3H6, BCL2A1, PSD4, FADD, BCOR, WAS, LACC1, OLFM4, TLR9, RNASE4, LTB, CRYBA4, MFSD11, SH3BP2, HS1BP3, STXBP5, CA13, CLN5, PTS, PHYHD1, DTX4, WDR55, HLA-A, ITPR3, MAN2B1, P2RX1, EDEM1, ANKS6, SIRPA, ARHGAP30, TSPAN32, SNX2, SLC15A4, FYB1, CLEC6A, FTL, TNFRSF17, LRRFIP1, SLAMF8, RNASE6, PTGER1, GPR35, KRT31, PYCARD, VAMP8, MCOLN2, ZNF697, SLC46A1, DNAJC1, TICAM2, ARID3A, TAOK3, CYBB, OTULINL, GGH, IL17RA, RIPK3, EVI2B, DNAJC13, PTK2B, PDGFB, MVP, PLXDC1, CHST12, AFP, EFHD2, BRI3, ABCA1, SBNO2, PLCB2, PSAP, TRAF3IP3, IL4I1, ABHD12, CLN8, FNIP2, BMP2K, GPAT2, NRBF2, SLC43A1, MNT, TUBB1, TRIM14, ARHGAP22, COL27A1, UBASH3B, MAPK13, GDPGP1, PIGV, BANK1, UBA7, COMP, CNDP2, ARHGDIB, SYNGR1, SPI1, MEF2C, ARL4C, FBLIM1, ADAM33, TNFRSF1B, NCKAP5L, TMEM221, GALM, BLNK, CFP, GGA2, FGD2, B4GALT1, TIMD4, PTBP3, HLA-DRA, CD83, MYBPH, CXCR5, CCL3L3, CD53, CTDNEP1, CRYBB1, CALHM6, SLC2A5, MOV10, NDST2, COMTD1, PLSCR3, P2RY2, TGFBR1, SLC12A7, LAMP2, MYL2, SKI, NFKB1, PDLIM4, NT5E, B4GALNT1, TLR6, OTUD1, ERP29, LACTB2, ARRB1, ST14, STAB1, CEBPA, TNFAIP2, PTGDS, RNASEL, HFE, PIK3AP1, ARMC3, CREG1, CAPN1, CCR7, ST3GAL2, KDM6B, ADAM8, RABEP2, RNASET2, GLIPR1, C1RL, LYZ, SRSF6, CCL13, TUBA4A, SCAMP2, RUNX3, ALKBH3, EPX, PTPRCAP, GANC, PLXNB2, NLRC4, TPP1, INTS6L, ITGB2, ZFPM1, APBB1IP, SLFN13, TAP1, PLD3, DYRK4, MRGPRX3, SHMT1, ARGLU1, IDH2, FURIN, SHKBP1, KIF15, CACNA1S, HCAR2, TRIM65, SPG11, ARL11, MGMT, PIK3CG, LEFTY1, TNFSF14, SAT1, LRP5, MLXIPL, ITGB5, LGALS8, NFYA, HLTF, PDE3B, NAT9, EFR3A, CSF2, CCR6, ITGAE, DAGLB, UGT1A10, SLC17A9, GGT5, LYL1, STK40, OAF, TLE3, TAPBP, SLCO4A1, TGIF2, NLRP1, SDC4, COLGALT1, CTSH, CYSLTR1, TMEM202, NFAM1, TBXAS1, DUOXA1, GALK2, OPHN1, F13A1, PPRC1, POR, GMIP, CTSF, GMPR, NUP62, CASP4, CD68, RASSF4, CHST7, GOLM1, SLC11A2, IRF1, CCR1, GIMAP1-GIMAP5, NFKB2, EMP3, PCTP, COMT, VIPR1, RAB35, ZFHX3, NFATC1, TMEM179B, HRH2, KHK, DNTTIP1, CTSA, EPDR1, PEPD, CAPZA1, LPAR5, RRAD, SLC38A10, APOC2, B3GALT4, SLC10A3, RAB11FIP5, APOBEC3B, SUSD3, TMEM106A, SGK1, PMEPA1, UCP2, TLCD2, ALDH16A1, ISCU, CCL5, NECAP2, UBE2G2, HLA-DRB5, TRPM4, GNS, ENPP4, RPL10, SRRD, IL36R, CCDC186, RGS14, GPR183, MS4A6A, PLAU, EBI3, MXRA8, HS6ST1, CKM, FCGRT, TCN2, ARPC4, GCNT1, LAPTM5, DPP7, MKNK2, GDF15, RNF166, CD101, TGFBRAP1, DOK3, AAGAB, PLA2G2D, DOCK2, SNX17, SHC1, ACTB, PTPN7, ADGRE1, SH2B3, ITGAL, THEMIS2, IGSF6, CSF2RB, MAP1S, RPL30, RHOB, EDEM2, APOBEC2, SLC43A2, NFKBIE, PLCG2, CSF3R, FCER1G, TIFA, ROGDI, TOR3A, SACK1G, SNTA1, GAS6, IKZF1, LDLRAD4, IL10RA, JADE2, ASGR2, LSM10, CCL22, DOK2, RPS6KA1, SERPINE1, PTGS1, PGGT1B, SRD5A3, SPG21, HCK, PFN1, CSK, LCN2, C19orf38, ASB10, LFNG, TREM1, GBP7, PRG2, CILP2, GALT, LIPA, PACSIN2, KCND1, RENBP, HMGA1, SLC9A9, SRXN1, RAB3IL1, SLC2A8, PTPRC, TTC39B, SLC36A2, PPP6R1, P2RY6, OSBPL11, CD2, VPS18, QSOX1, AP1G2, ARHGAP45, RGS19, GCN1, IL27, ABI3, HSF2BP, C1QA, GBGT1, MSR1, TNS4, LCP2, PILRB, GRK2, CLCN5, LSM5, TLR7, CARD11, ICOSLG, OARD1, AKR1B1, ZNF705A, UMPS, MMP19, KLHL36, ITPKC, HLA-DMB, SMCR8, ADAP2, TMT1A, PF4, GPR132, TBC1D13, PLA2G4A, TRAF2, C5AR1, TYROBP, NRAP, CSTA, ITPRIPL1, LY6D, RNASE10, CCL2, CCL24, AOAH, ZFYVE26, REL, ZNFX1, ORAI3, LILRB3, ACOD1, PIK3CD, CD37, BLOC1S5, SNX20, NUAK2, B4GALT5, ARG1, LPCAT3, MLEC, UNC93B1, TBC1D10C, COL6A3, CST3, CD3E, CD300A, ZNF385A, SLC10A6, TSPAN8, CORO1A, MPEG1, TNFRSF1A, SAG, ENO3, CCR5, LAIR1, TRAF5, SLC16A6, TOP3A, LILRB4, PTAFR, VAV1, TLR5, PARVG, IL16, FCGR2A, CIB1, RAC2, CLEC4M, PXN, OSM, EHD4, PES1, COX6A2, SQOR, DUSP5, FAM3A, CPQ, SOX15, STX11, GPR18, CRADD, ADA, PLOD1, SYNGR2, CAMK1, ADRB2, PECR, STAT2, BTK, S100A9, CCDC97, PLAGL2, SLMAP, NAGPA, RPTOR, HLA-DOA, IL1R2, SERPINF2, STK10, SLC35H1, HTATIP2, SLAMF1, DEPDC7, SLC5A10, MYH9, NBEAL2, LY9, RNH1, DNAJB13, RELB, HP, SLC38A7, GBA1, SH3PXD2A, CERK, DHX34, CARD9, CD300LD, SLC37A2, FRRS1, CFH, RXRB, PIP4K2A, CMTM3, GPR84, ESR1, NFE2, PLA2G4D, HPRT1, MYBPC3, MKNK1, BLVRA, ACTRT3, SLC16A10, DUSP2, AKNA, PLIN2, MBNL1, MAPKAPK3, IL4R, HAVCR2, IRAK2, PTGER4, MRC1, APAF1, PLEKHM2, UAP1L1, CD6, RAB27A, TLN1, KCNK6, LRRC25, SELPLG, NPL, GIT2, ASCC1, SFT2D2, GLUL, GPR65, PPCDC, LRRC3, ZFP36, MYMK, SPHK1, HCST, RPL19, CD79B, CSF1R, ILDR1, CD4, ATF3, SLC7A7, HLA-DQA1, DTNBP1, PSMB8, TCAP, HPS4, PLD4, AUP1, C3AR1, RBM47, CD7, RHOG, SLC29A3, ASL, PON3, RCSD1, ZYX, MYOM1, ICAM1, FCGR3A, MANBA, KCNAB1, MTR, EVL, SPNS3, LGALS9B, ID2, EVA1A, MSN, CYP4V2, RAB39A, SIGLEC8, SMPDL3B, CX3CR1, TNNI2, LDB1, NINJ1, AS3MT, GNGT2, GPR137B, SLC35A3, STK11IP, SLC66A1, CLIC1, TATDN2, CYB561A3, FEZ2, CMTM7, TGM2, MOGS, RILPL1, NCF4, ORAI1, HTRA2, CYTH4, RASD2, NLRP3, HK2, TENT5C, TIFAB, RAB20, RGS2, GPR34, TRIM47, TREML2, WDFY2, F9, ICOS, ZNF710, ARID3B, EID3, LTF, SALL1, TMCO4, TREX1, MTHFS, MYO1G, SLC25A45, COTL1, VPS37B, FPR1, ERMAP, TRIB1, TAPBPL, MPO, IL1B, CD164, ITGAM, LGALS3BP, IL33R, SIGLEC9, MLPH, VWA5A, ABCC3, NOP2, PLA2G15, PILRA, MTHFR, TBC1D2B, IL1RN, CYB5R1, PRPS2, TGFBI, LRRC75A, TNFSF13, IFNGR1, FOXP4, TRADD, PTGR1, CXCL3, FBXW4, RRAGC, JUND, IFNB1, SCPEP1, GSDMD, SLC61A1, NHP2, MMP9, FUCA1, CMKLR1, GPSM3, ZNF513, EGR3, ZBTB32, FPR2, CYP4F2, GPNMB, RGS1, AGA, LPCAT2, TEP1, HCLS1, TMEM185B, SPN, GNPDA1, BLVRB, OAS2, RNASE12, STAT1, PIM1, SLC39A1, SIPA1, PPT1, BAZ1A, ATP13A2, TTC7A, SERPINB8, TREML1, CD72, PLEKHO1, P2RX7, CD22, HVCN1, STING1, SAP30, RUFY1, NAGLU, NFKBID, FLCN, TSLIG1, FGR, DENND4B, KCNK12, C5AR2, HSPA1A, MYADML2, NUPR1, ISG15, NCF1, TPST2, TPM3, OSGEP, ALB, TGM1, SERPINB6, AP5Z1, JDP2, SERINC3, CLCF1, METRNL, CYBA, SASH3, CCR3, ST6GALNAC4, MAPKAPK2, EEF2K, NAGK, TMEM120A, CD180, DNM2, RNASE2, RXRA, MYO18B, SLC38A12, FMNL3, PSMB9, ARHGAP39, KLHDC8B, PRKCD, TBC1D22A, CD14, BCL3, ARFGEF2, NMT1, BATF3, LRCH1, MAP3K14, P2RX4, LYVE1, DGKD, PHLDB3, C3, MYO1C, SLA, ZC3H10, RAB32, ACADS, NME4, CD84, MS4A7, CYFIP1, OLFML3, OASL, ZC3HAV1, FCRL1, PLEKHO2, ABCD1, LRRC39, PNP, CMTM6, ARHGDIA, SLC25A10, LRCH4, PHKA2, POU2F2, STXBP2, EHD1, ACSL5, TMEM86A, EPSTI1, RAB17, CPN1, CEP250, UBC, ARHGAP4, HGSNAT, PPP1R15A, CHMP1B, NAIP, CCDC86, C1QC, TAP2, ZMYND15, TENT5B, PKN1, DVL2, ARHGAP9, PDCD1, SLC11A1, TK1, PLOD3, AGPAT2, TRPM2, ANG, HAAO, HEXB, MYLIP, RNF114, NAGA, ABHD15, RHBDF2, LGMN, TGFB1, PNPO, P3H2, RAD9A, CDH23, MGAT2, CDCA4, CD300LF, IL1A, FHL3, TMEM119, GALNT12, FSCN1, F11R, PLEK, AIF1, IFI30, PLAC8, AP3B1, CCL17, TLR2, ARHGAP27, IFI16, XIRP1, PPP1R3B, PHF23, CXCL10, VRK2, DHDH, ADGRB1, LBX2, PALD1, KLRD1, MOB1A, NFKBIB, ETV3, PMP22, PHF11, IRF8, CD300LB, HSD17B1, IFI35, GUSB, RHOH, VPS26A, HDC, ANKRD44, SNN, ARHGEF6, ARMC7, ARPC1B, DGLUCY, LAT2, ABCA9, DNASE1L3, DUSP29, BIN2, MROH1, TLR8, DMXL1, MAFB, STAT5B, GRAMD1A, CD200R1, WNT11, FAM78A, SLCO2B1, MOB3C, BIN1, CLEC7A, SOCS3, SRSF9, HSPA1L, PAOX, SRGAP2, ITGAX, CCR2, B3GNT8, LDHB, MYD88, RPL3, CTLA4, FERMT3, KLRB1, RAB43, VAV2, CTSZ, MAP2K3, IFNGR2, CTSD, IRAK4, GPR157, CSTB, TOR4A, SLAMF6, NCOA3, TLR3, GATM, GABRD, TICAM1, CD8B, RAP2C, BATF, CD74, LIMD2, SPCS3, CD19, NEURL1, DHRS3, GUCA1A, TUBB6, SNX29, ARPC5, SMAP2, KLHL38, LTC4S, LIMK1, ATP2A3, GPX1, NFKBIZ, MAN1C1, ADCY7, PYROXD2, ARMC5, CTSC, MMP12, LCP1, TCIRG1, APOBEC1, LPXN, BCO2, SUMO3, SNX9, WDR81, HLA-E, VPREB3, LGALS1, IL12B, LRRK1, PIK3R5, INPP4B, TRMT2A, RNF213, RAB8B, SLC30A3, CRIP1, MLLT6, BLTP3A, AIM2, SCLY, SORD, MPI, NEK7, DGKZ, CRY1, CLEC12A, MED11, STYXL2, HERPUD1, HLA-DOB, CD79A, ADORA3, EPN1, SPIC, CCRL2, ARHGAP19, PGPEP1, PRAG1, ASCL2, ADAM15, SNX5, ADGRG5, PFKFB3, G3BP1, CLTA, IL10, CNPY3, CEBPB, CD163, NKG7, IL7R, GLS, CRYL1, HK3, IRF5, DQX1, NEU1, C2, OR5V1, SFT2D1, CACUL1, ACOX3, SLC16A3, SLC29A1, LY86, ARHGAP17, SIAE, CAP1, SH3BP1, CSF1, CAMP, ADAMTS16, ZNF703, ENGASE, RTN4RL1, SMAD3, NAPSA, MAF, AKAP10, BID, LAG3, IL6R, PTPN18, CDT1, PMM2, RBM38, CLEC4E, CLEC10A, CALHM2, BCAT2, TGIF1, SPIB, OTULIN, NRROS, GRB2, TXNRD1, WASF2, CCDC88B, RRAGA, OSGIN1, DYRK2, EML3, TRPV2, HPS6, CDS1, ATP6V1F, TNFRSF14, NAB2, SP110, JAK3, SLC39A4, NAAA, LILRA5, VASP, TNFRSF11A, CH25H, CD3D, KCTD12, SGSH, COMMD5, EIF4EBP1, C19orf53, LITAF, LSP1, EGR1, GMFG, TXNIP, CERT1, CCDC93, SLC7A8, C1QB, HEATR5A, CTSB, GALNS, CAPN3, HPGDS, WDFY4, NCKAP1L, LASP1, RILPL2, ARL5C, SMARCD2, CD300C, CLEC5A, YKT6, DDX31, DOK1, GRN, TRPV4, BTG2, PUS1, TMEM63A, RNF19B, PWWP2B, TBC1D10A, ENTPD1, TSPAN33, USP35, EGR2, SPP1, FAM167B, S1PR4, SIGLEC10, SH3TC1, CD5, SGPL1, BIK, TMEM219, ARSB, SOAT2, RASA4, ZNF691, AP5B1, ALDH3B1, ACCS, CYRIB, STAMBPL1
Column: media-1.xlsx-14_CellType_lists-Unnamed_1
Caption: a final data matrix of 3,368 proteins measured across 70 total samples (Fig. 1; **Supplemental Tables 1**)

Paper: PMC10312637 (part 1 of 3)
